Paper: PMC6126874
Source: Rummagene, which extracts columns of genes from supplementary tables. Genes are given as human symbols even where the study used another organism, and not in the table's order.

Column: pcbi.1006372.s017.xlsx-CoTRaCTE_ENCODE_csv-TF_name1
Caption: database. All the pairs not identified by ChIP-seq including additional information are listed in **S4 File**  Predicted co-occurring TF pairs by CoTRaCTE and by ENCODE.Predicted co-occurring TF pairs that are comparable with the ENCODE predictions. The columns show the following: TF 1 name, TF 2 name, prediction by ENCODE, known PPI (1 = yes, 0 = no), Ensembl ID1, Ensembl ID2 and other experimental evidence.(XLSX)  Click here for additional data file
Genes (24): CEBPB, ELF1, ETS1, GATA1, GATA3, HNF4A, HSF1, MEF2A, NFKB1, NR3C1, PAX5, POU5F1, REST, SOAT1, SP1, SREBF1, SRF, STAT1, TBP, TCF12, TFAP2A, TRIM63, YY1, ZBTB16

Column: pcbi.1006372.s017.xlsx-CoTRaCTE_ENCODE_csv-TF_name2
Genes (26): CEBPB, EGR1, ESRRA, GATA1, HSF1, MEF2A, NANOG, NFKB1, NRF1, PAX5, POU5F1, PRDM1, REST, SOAT1, SP1, SREBF1, SRF, STAT1, TBP, TCF12, TCF7L2, TFAP2A, TRIM63, YY1, ZBTB16, ZNF148

Column: pcbi.1006372.s017.xlsx-CoTRaCTE_ENCODE_csv-ensembl_id1
Genes (64): ATF1, ATF2, ATF3, ATF4, ATF5, ATF6, ATF7, CEBPB, CREB1, CREM, E2F1, E2F3, E2F4, E2F7, ELF1, ETS1, FOXA1, FOXA2, FOXA3, GATA1, GATA3, HMGA2, HNF4A, HNF4G, HSF1, IRF1, IRF2, IRF3, IRF4, IRF5, IRF6, IRF7, IRF8, JUN, MAX, MEF2A, NFKB1, NR2F1, NR2F2, NR3C1, PAX5, POU5F1, PPARA, REST, RXRA, SP1, SP2, SP3, SP4, SREBF1, SRF, STAT1, STAT2, STAT3, STAT4, STAT5A, STAT5B, STAT6, TBP, TCF12, TFAP2A, TFDP1, YY1, ZBTB16

Column: pcbi.1006372.s017.xlsx-CoTRaCTE_ENCODE_csv-ensembl_id2
Genes (52): CEBPB, E2F1, E2F2, E2F3, E2F4, E2F5, E2F7, EGR1, ESRRA, FOXA1, FOXA2, FOXA3, GATA1, HMGA2, HSF1, IRF1, IRF2, IRF3, IRF4, IRF5, IRF7, IRF8, MAX, MEF2A, NANOG, NFKB1, NRF1, PAX5, POU5F1, PRDM1, REST, SP1, SP2, SP3, SP4, SREBF1, SRF, STAT1, STAT2, STAT3, STAT4, STAT5A, STAT5B, STAT6, TBP, TCF12, TCF7L2, TFAP2A, TFDP1, YY1, ZBTB16, ZNF148

Column: pcbi.1006372.s015.csv--TF_name_group
Caption: (hereafter “TFs”), using the information provided by the TRANSFAC database and by [11], see **S2 File**  List of 554 TF motifs and corresponding TF groups.List of all 554 TF motifs from TRANSFAC database used for the analysis and their corresponding TF names(groups). Table includes an alternative factor name and further information from TRANSFAC about the availability and quality of the position weight matrix (PWM).(CSV)  Click here for additional data file
Genes (203): AHR, AIRE, ALX1, ALX4, AR, ARID5B, ARNT, BACH1, BACH2, BPTF, CDC5L, CEBPA, CEBPB, CEBPD, CEBPG, CEBPZ, CREB1, CUX1, DBP, DEAF1, E2F1, EBF1, EGR1, EGR2, EGR3, EGR4, ELF1, ELF2, ELK1, EN1, EP300, ESR1, ESRRA, ETS1, ETS2, ETV4, ETV7, FOXC1, FOXD1, FOXD3, FOXF1, FOXF2, FOXI1, FOXJ2, FOXL1, FOXM1, FOXN1, FOXO1, FOXO3, FOXO4, FOXP1, FOXP3, FOXQ1, GATA1, GATA2, GATA3, GATA4, GATA6, GFI1, GFI1B, GLI1, GTF2I, GZF1, HES1, HIC1, HIF1A, HLF, HMX3, HNF1A, HNF4A, HOXA3, HOXA4, HOXA5, HSF1, HSF2, IKZF1, IKZF2, IRF1, IRF2, IRF7, IRF8, ITGAL, JUN, KLF12, KLF4, LEF1, LHX3, LMO2, MAF, MAX, MECOM, MEF2A, MEIS1, MSX1, MTF1, MYB, MYCN, MYOD1, MYOG, MZF1, NANOG, NFE2, NFE2L1, NFE2L2, NFIC, NFIL3, NFKB1, NFYA, NKX2-1, NKX2-2, NKX2-5, NKX3-1, NKX6-1, NKX6-2, NR1H4, NR2F2, NR3C1, NR5A1, NR6A1, NRF1, PATZ1, PAX1, PAX2, PAX3, PAX4, PAX5, PAX6, PAX8, PAX9, PBX1, PDX1, PGR, PITX2, POU1F1, POU2F1, POU3F1, POU3F2, POU6F1, PPARA, PPARG, PRDM1, PRRX2, REL, RELA, REST, RFX1, RORA, RREB1, RUNX1, RUNX2, SMAD3, SMAD4, SOAT1, SOX2, SOX3, SOX5, SP1, SP3, SPI1, SPZ1, SREBF1, SRF, SRY, STAT1, STAT3, STAT4, STAT5A, STAT5B, STAT6, TAL1, TBP, TBX5, TCF12, TCF3, TCF7L2, TEAD1, TEF, TFAP2A, TFAP2C, TFAP4, TFCP2, TGIF1, TLX2, TOPORS, TP53, TRIM63, USF1, USF2, VDR, XBP1, YY1, ZBTB14, ZBTB16, ZBTB18, ZBTB6, ZEB1, ZIC1, ZIC2, ZIC3, ZNF143, ZNF148, ZNF384, ZNF423
